Paper: PMC10646821
Source: Rummagene, which extracts columns of genes from supplementary tables. Genes are given as human symbols even where the study used another organism, and not in the table's order.

Column: main.nxml--Ibrutinib
Caption: given the short half-life of ibrutinib, C481S mutation results in inadequate 24-hour BTK coverage (**Table 1**)  Key differences between available cBTKis and pirtobrutinibCovalentC4816 hoursInhibitedNo effectCommonUncommon and restricted to C481∗ (active against HCK)Uncommon∗; active against T474I and T474LBLKBMXBRKEGFRHER2HER4ITKJAK3RLKTEC2, 6, 7, 8, 9, 10, 11, 12
Genes (10): BLK, BMX, ITK, PTK6, ERBB2, TEC, EGFR, JAK3, ERBB4, TXK
